Source: Rummagene, which extracts columns of genes from supplementary tables. Genes are given as human symbols even where the study used another organism, and not in the table's order.

Genes (12): CCL11 CCL17 CCL2 CCL26 CCL3 CCL4 CXCL10 IL10 IL15 IL17A IL6 IL7
Column: main.nxml-Table_2-Cytokines_pg_mL; mmc1.docx-4-Cytokines

Paper: PMC10990861
